Paper: PMC11908169 (part 6 of 11)
Source: Rummagene, which extracts columns of genes from supplementary tables. Genes are given as human symbols even where the study used another organism, and not in the table's order.

Column: media-10.xlsx-EdgeR_vs_EVEE-HvC_LLH_EVEE
Genes (334): LRP1B, ST8SIA3, CDK14, FAXC, TBCCD1, ONECUT1, ZBTB41, FOS, THOC1, CAMK1D, COL1A2, RORA, SLC24A5, SYN3, DGKI, PCCB, CLN6, HEMK2, ACER3, PTAR1, SREK1IP1, RRH, CEP78, ELP4, SLC9B2, SGCD, PSMD11, STUM, SRRM4, KLF12, EFEMP1, TXNDC5, RNF24, FJX1, B2M, RTN3, ACKR5, CCDC110, XKR4, SCAI, VRK1, MMP2, IL1RAPL1, ABLIM1, MDM4, SRGAP1, TMED8, PLEKHA8, LRIG1, WDR81, FUBP3, OXSM, DUSP19, MRPS18A, IRGQ, TTPAL, C7orf25, POU2F1, PDE10A, TXNDC16, ECHDC2, PTPN14, DENND10, FAM3C, FBLN2, BNC2, CTSB, ZFP1, COL6A3, CAMK4, NEBL, SLC26A11, KREMEN1, ADGRG6, VSTM4, ZNF23, RBM38, CNOT7, SPNS1, MAPK8, CACNB4, CADM2, NSL1, ANO7, LDLR, SIRAL2, ACVR2B, PAK3, PPARGC1B, FHIP1A, CASC3, OGFOD2, NXN, GABRA2, CD163, ZBTB34, NME9, DNAAF10, GPR12, DUS1L, SGSM3, RAD54B, CTNND1, HS3ST4, GPR87, RAB11FIP4, PRKCA, SYTL1, MTMR10, PLPP4, ZNF664, PRKD2, LIN37, NT5C1A, RUNX2, ACBD4, CENPP, NIT2, KCNQ1, GARRE1, MAP2K6, ZC2HC1C, FADD, ARMC10, TENT5A, TMEM44, ZNF337, NTRK3, HEMK1, METTL8, KDR, GLOD4, FGF2, SMG1, CLYBL, OTUD7A, LSM12, PITPNA, SNRPD1, MFSD2B, MNMIP1, HDHD2, ADAMTS1, SLC35E3, MTMR3, YIPF4, ZNF410, ZNF618, CREB5, FOXP2, RNF115, ZNF165, TPMT, PSD3, CBX5, SLC7A6OS, FUT9, SH3PXD2A, MOK, LPP, RNF150, SLC39A1, FRRS1L, JAKMIP3, PPM1A, MSI2, OTUD3, NUDT16, NFIB, TBC1D9B, TNRC6A, HS6ST3, NLN, KCNA2, ZMAT3, LHX1, BSCL2, ME2, ADCYAP1, GLS2, WIPF3, FUNDC1, PDK3, NTM, CDKL5, PLXNA4, BLOC1S6, CAPN2, PDE1C, MAF, C16orf46, COL8A1, LIPA, OPCML, FRA10AC1, ZBTB37, CENPT, GJC1, NFIA, OTOF, LPCAT1, TRIM66, SYNPO2, PAN2, ABR, INO80E, CABLES1, SLC35B4, SRXN1, SELENOF, ZNF385D, BTD, DUSP28, PCSK7, CEP20, NR2C2, MCF2L, PGPEP1, LRP11, KRABD2, FAM167A, DCUN1D5, CIMAP1B, TOP3B, CABLES2, HIRA, TRMT9B, VPS26B, NELL1, GRIA1, GUCY1A2, CHRNG, LAG3, COBL, ACAP3, MRTFB, STK40, HEBP2, CYP20A1, ZNF793, KAT5, TAF6, CYB5R2, RAB24, MAP3K2, ITGB7, DDX47, RENBP, GRIN2B, KLHDC1, LSAMP, HIF1AN, PAG1, ABCC3, CHRNA10, AAK1, ITGA8, TMEM120B, VWC2, PRC1, KCNA1, HCN2, PCDH9, MACROD2, MTX3, LDLRAD4, ATP11C, GATAD2B, SGCZ, HINT2, RGS17, ACAD11, TMEM163, NUTM1, FBLN5, GEMIN8, ZNF704, SLC43A2, BCO2, PPM1L, DOCK2, PPARA, SYNPO2L, KCNJ6, KCNQ3, ZDHHC21, SYNC, CDYL2, ZFPL1, CPT1B, ZNF483, RDH5, LSM11, ST8SIA1, SPG7, KCTD10, APBA2, EFHC1, TFCP2L1, RAB3B, SLC9A7, UTP4, NACC2, DSP, EMC6, THTPA, SLC2A13, GLRX, SFRP1, CHKB, BCAS4, RAD54L, IL17RD, DCP2, KIAA0408, ANO5, USP8, CRELD1, KSR2, DGKH, AGO2, PTP4A1, AZI2, CDS2, SLC4A5, GRAMD1B, PPP2R5C, ARL3, CCHCR1, RAB3C, FOXK1, RBM15B, THSD4, RNASEH2A

Column: media-10.xlsx-EdgeR_vs_EVEE-HvC_LLH_EdgeR
Genes (954): DOK6, MTMR10, CCR10, ST3GAL1, GRIN2B, CD160, NUBPL, ARF1, FOXP2, ZBTB34, NSL1, TMEM163, CEP20, CD4, TNRC6A, ABCC3, ALPK3, CCDC134, SRP9, FGFR4, TYMP, CLNS1A, BOK, CA12, DRC1, AMPH, DNAAF1, ZFAND3, SGCZ, ASPSCR1, HIC1, KY, BSCL2, SLC4A5, TVP23A, CCDC50, DNAL1, MX2, FAM219B, CLN3, JAKMIP1, TRPV1, SOX4, SYN3, VRK1, THOC1, CYP20A1, FBXO10, APOBR, PDE3A, RABIF, ILDR2, ANKRD54, KDR, PAWR, C11orf87, CTDNEP1, ACVR2B, KAT5, ADCYAP1, HEMK1, ZNF410, SCRT2, POU2F2, RAB30, SLC49A3, PTPRJ, R3HDM4, IFT27, RGS17, GLRX, PNLDC1, LYRM7, LAMB3, ADPRH, HDHD2, IKBKE, ATP11C, ZC3H3, TAF6, C16orf46, MPLKIP, KLF12, SYTL3, LSM11, COL12A1, COL6A2, MRTFB, MINDY4, DYNLRB2, TMED1, ENOSF1, PLXDC2, GPR3, UHMK1, SPAG5, RGP1, STK40, RBBP8, FGD1, TXNDC5, PCP2, C4orf50, SLC7A6, TGFB1, ZMAT3, ARMC10, LSM12, PTBP3, BPNT2, MYO5B, CAPN2, FUT1, ZNF892, ACBD4, EYS, CA2, DNAAF10, ANKH, CFAP119, TRIM66, CYP2J2, TMEM106B, COL6A3, ZRANB1, DCP2, RENBP, CBARP, RGS22, SYT16, CD38, ZNF618, ATP8B4, EPHA7, SERPING1, CCDC110, KCTD10, CLYBL, WFIKKN2, MYO7A, CEP78, SETD7, SLC7A6OS, TAOK1, TOP3B, DGKI, TBC1D14, RNF144B, CASC3, JPH3, CRIPT, ZNF704, EMC6, GFRA1, RAD54B, MAP2K6, MYCBPAP, TEAD1, HS3ST3B1, PPARA, RPAIN, FSD2, LRIG1, HHIPL1, LHX1, AAK1, BANK1, TBCCD1, C7orf25, CCDC152, CCDC175, LRP11, ZDHHC21, RRP7A, CRELD1, MOB3B, RNF182, PDE1C, B2M, HIGD1B, CDKL5, ARB2A, VTI1A, ACTR1A, FLNC, TPK1, CTBS, CHRNG, TCEA1, CRTC1, ZNF483, CD80, KREMEN1, LSAMP, PSMD11, ROBO3, RDH5, NUDT5, PCMTD2, GK5, DNAI4, RRH, COL1A2, FBLN5, ATXN7L3B, MCTS1, KCNJ10, FAM227B, DLGAP3, NTNG1, CNOT7, AGO2, SLC35G1, SLC30A4, CACNG8, CCDC9B, NELL1, FRRS1L, C22orf23, CAMKV, PRKD2, SLC9B2, UBE2E1, CPT1B, CHRM5, BEGAIN, P2RX4, KLHDC1, PPP2R5C, GJB2, PAG1, SRGAP1, ITGA11, SPTLC2, IL1RAPL1, CHST6, RNF24, CDK6, CARS1, MAF, LPP, CIMAP1B, DCUN1D5, KCNQ3, ECHDC2, C15orf62, ITGBL1, ST8SIA3, LSM10, GLB1L, DGKH, PRKAR2B, FGF14, ILK, ACER3, PALD1, S1PR3, ADGRF4, TOGARAM2, FADS1, KCNA2, A1BG, TMED8, MFAP3, TSPAN11, TRIOBP, ABCG5, FUBP3, KANK4, SNCA, NPY1R, FITM2, RNASEH2A, CIB2, OTUD3, NTN1, RAP1GAP2, LRATD1, LRFN2, CHKB, HINT2, VRK2, UQCC2, LAG3, PADI2, OTOF, TMEM120B, MMP16, FBF1, NEURL1, IRGQ, C1orf159, TRIL, GRIA1, COL8A1, CD109, PRSS48, FRA10AC1, ACAD11, KDM4A, F2, KCNE4, SLIT1, JAKMIP3, VWA2, SLC22A31, CHST8, SLC23A3, CFAP92, PHACTR2, IQCK, TMEM138, KLHL41, BCO2, DOCK2, TFPI, RBM15B, UGGT2, UTP4, SLC4A9, HS3ST4, WNT5B, DIRAS2, SLC2A13, PAN2, QKI, PSMB10, HS6ST3, SNN, HMGCL, WFIKKN1, FAH, VPS26B, WWC2, NTPCR, CTDP1, NR2C2, PITPNA, PLEKHA8, EEPD1, SSBP3, LIN37, RPL35A, LOXL3, OPN3, COL28A1, AGPAT4, CFAP418, ALDOA, ABCA1, METTL8, HYDIN, MEIS3, CCNJL, BICC1, NETO1, NUDT16, CDYL2, SLC36A1, CEBPZOS, GPR153, TXNDC16, EAF2, WIPF3, STX1B, CEP57L1, ASB1, IMPG2, NXN, PCDH9, PARVB, FAM167A, SERTAD2, SLC26A8, HS3ST1, EFHC1, CALY, ZFP1, ITPR3, NMNAT2, DCLRE1C, SCAMP1, PSMG4, BTD, LIAS, CAMK1, MYADML2, IL17RA, DNAH6, ADAMTS2, FANCC, DRP2, CHD1L, DENND10, SAMD12, BCAR1, CYB5R2, MRPS18A, RNF130, FJX1, GDPD5, PIEZO1, PRDM1, DUSP28, GOSR1, OGFOD2, CYP1B1, JAM3, SMAD6, PDE6C, PTAR1, ENO4, SNAI2, EXD3, FGF2, FAM184B, RASSF7, GJC1, CRIP2, HIF1AN, NKD1, PAIP2B, NECAB1, SLC1A2, MMP2, LRP1B, HEATR5A, IRAG1, GPC6, GPR85, KCNA1, ITGB7, KCNJ6, TMEM204, NUBP1, ZNF23, KRABD2, ZNF711, MAD1L1, VSIG8, ADI1, YIPF4, AZI2, GJA1, CPLANE2, DDX47, ACAP3, SRPK3, ESR2, CDS2, MAMDC2, ONECUT1, LPCAT3, FKTN, HSD3B7, HELB, FADD, SAMHD1, ZNF511, STK24, FAM53A, LRRC26, ABCB6, DOK3, ANO7, ADGRG6, SAP30L, SEMA3C, GABRA2, MCFD2, EMID1, DHDH, WHRN, CCDC93, PAK3, ANKRD23, TMEM185B, GPR87, PSMA2, LRRC66, EYA1, TMC7, CHTF18, CENPT, CREB3L2, TRAPPC6B, SEMA3B, TMEM61, RASGRP2, PRDX3, RPS11, OXSM, DPP3, NOS1AP, GLRA2, KCNQ1, OPRK1, VWC2, CLEC3B, KIAA0513, RORA, RUNX2, TENT5A, BCL2, CCDC187, HSD17B11, HNRNPK, POFUT1, ITGA8, SYNPO2L, DUSP19, SLC48A1, DACT3, PLEKHG4B, IQGAP2, MSI2, MACROD2, XKR4, BNC2, TMEM18, GATAD2B, RAB24, PDXK, KSR2, CREB5, NLN, PTRH1, GPRIN3, AFAP1, FHIP1A, DUS1L, POP5, EVPL, CMYA5, KIAA0408, CHST11, ACE, GPX3, ZBTB41, ZNF165, CTNND1, PIGL, GUCY1A2, SDSL, CRACR2B, ADGRL2, PTCD2, TMEM200C, RIMKLA, PDK3, COBL, USP8, ATP8B1, FCF1, VSTM4, NTF3, FBXO25, CADM2, LDLRAD3, TMEM74B, SHROOM2, NTM, CABLES2, MAP3K2, DUSP4, ADAMTSL5, RAD54L, BCAS4, TIGAR, LDLR, HAUS7, LRP2BP, PJVK, KCNJ14, RANGRF, IL17RD, RHOBTB1, TPMT, FRZB, SLC24A5, NACC2, NFIA, CASP6, DOK5, CCDC73, NUTM1, ARL5B, RND1, ORAI3, ATG12, LEMD1, OTUD7A, FUNDC1, UBXN7, NAALADL1, ADAMTS7, CLN6, POU2F1, GAS7, BDH2, DIPK1C, CBX5, CIITA, SRRM4, MARCHF8, OPRL1, PGP, RAB3IP, RBM38, GARRE1, MAPK8, XAF1, BOLA3, MNMIP1, PTPN3, VSTM2B, ZNF124, PRX, CCHCR1, SLC26A3, SNTB2, PCSK6, ZNF664, ADAMTS18, TSPAN1, TNFRSF19, SEC22C, GLDC, IMMP2L, CLSTN2, CFAP99, TRIM21, EFHD1, FAM89B, SHISA5, SH3PXD2A, SHISA6, FEN1, THTPA, GREB1L, CACNB4, GRAMD1B, LDLRAD4, PHYH, ZBTB37, MFSD2B, FKBP7, TMPRSS6, NAA60, DCUN1D1, SLC24A2, PLXNA4, HEBP2, TTC4, LRRC8B, TCEANC, WDR81, SPG7, ELL3, PRDX6, UBASH3B, SLC9A7, PSD3, NT5C1A, CNNM1, SNRPD1, CCDC57, FBXW2, ZNF81, IGF2, MBOAT2, SKAP2, ADCY7, HCN2, GLOD4, ADORA2B, C1orf21, PKD1L3, SPNS1, SAYSD1, KATNAL2, NDRG4, SCAI, TRDMT1, PRC1, SLC35E3, PPP2R5E, SREK1IP1, DGAT2, TXNDC12, TAX1BP3, GARIN5A, NTRK3, TTPAL, ZNF337, ST8SIA1, ZFHX4, ZNF365, ITIH4, LIN7A, BCAT1, ADAMTS1, EPHA6, DSP, CAMK4, CEBPG, BACE2, ZC2HC1C, CXCL17, ABCC2, TSNAXIP1, GAPDHS, CATSPERG, FGF12, COA1, C11orf71, PARVA, DNAH10, FAXC, GFER, MLC1, GFOD1, THSD4, ATP6V1B1, CCDC39, KCP, CCDC148, RAB11FIP4, C11orf96, ATP6V1C2, PTPN5, POMC, DLC1, PCDH12, SLC35B4, TRIM17, MTX3, RTN3, MISO1, SUSD1, ANXA11, RIN3, RHBDF2, ATL3, BCL6B, TEKT2, SNX15, AKAP5, ABR, ZNF793, NOD1, SMG1, SGSM3, PHYHD1, CP, ETNK1, PGGHG, SYTL1, ZAP70, KCNG4, ASCL1, CPVL, AUNIP, HEMK2, ZNF516, ADAMTSL3, FMOD, OPA3, ARL3, MTSS2, SLC25A44, C18orf54, HMGCLL1, UVSSA, CFAP221, HERC6, RNF115, BECN1, CRK, SNAPC1, TMEM229B, GDNF, SELENOF, LIN52, GPR12, LPCAT1, NFIB, DOK1, ANO5, RNF150, CRAMP1, POLR3G, SHISAL1, SDK1, PPM1A, PRDM11, BLCAP, MAZ, CDK14, ZNF385D, CES2, TMEM144, CCDC125, FAM194C, SLC26A11, SLC38A1, NIT2, SYNPO2, SFRP1, DKK3, EFEMP1, SRXN1, PARM1, NME9, REEP6, RAB3C, CTSB, ABCA7, STAT5B, PPARGC1B, SLC39A1, HEPACAM, LRRC28, BCL7A, ADARB2, GEMIN8, PGPEP1, HEYL, PCSK7, APBA2, ZDHHC23, C7, RAB40C, SRD5A3, STAP2, B3GAT2, ME2, KCTD5, PTP4A1, CHL1, HIRA, FABP7, NXPH3, ABHD13, USP43, PIWIL2, SLC35F5, STUM, ACAD8, ACKR5, ELP4, GPR107, NEBL, SYNC, SLC43A2, SLCO4A1, PHC1, NEUROD2, LATS2, CYB5A, H1-0, SIRAL2, PCYT1A, C16orf89, PGGT1B, AKAP19, STS, CAMK1D, SYNPO, PPM1L, MCF2L, TRMT9B, RPS6KA3, ATP2C2, RANBP1, TMEM44, ARHGAP22, CD163, PCCB, RBMS3, PTPN14, PRKCA, FMN1, EFS, FOXK1, ZFPL1, F3, MOK, OPCML, ENTPD2, RAB3B, CABLES1, OGN, LTBP4, FAM3C, MRFAP1L2, FUT9, IMPA2, RAB40B, FBLN2, OBI1, TRAM2, CZIB, LIPA, MTRF1L, COL3A1, PRMT2IP, AMH, SDHAF1, CARD14, GLS2, HS2ST1, ENOX1, ACSS3, RBFOX2, SIX5, PLCD4, MTMR3, PLK4, KLC3, TBC1D9B, FANCM, MDM4, GVQW3, SGCD, ZNF214, PDE10A, APBA1, KHDRBS2, CDH4, SLC16A10, BEST1, AP5M1, C1QTNF12, ZWINT, DRC9, HMBOX1, NOVA2, RCAN3, CMTM6, DCLK1, KLF13, PTPMT1, INO80E, SNW1, SLC35D4, CA9, CATSPERT, CENPP, NTNG2, ABLIM1, NOXA1, PAGR1, BLOC1S6

Column: media-10.xlsx-EdgeR_vs_EVEE-HvC_RLH_EVEE
Genes (341): ALDH1A2, DDX47, PTAR1, CENPT, FUBP3, LRRC8B, STX1B, METTL8, ZNF385D, PITPNA, MTX3, IRGQ, TRIM56, GARRE1, CNOT7, CREB5, ATG12, ARL3, CEP78, SHISA6, DENND10, FAM167A, ZNF704, RBM15B, RASSF7, B2M, EXD3, CASC3, MTMR10, ZNF23, SLC2A13, NIT2, PRSS48, VWA2, NFIB, TAGAP, PGPEP1, ITGA11, VPS26B, NSL1, EFEMP1, MYG1, ST8SIA3, FADD, NEURL1, RORA, TPMT, EHHADH, AAK1, NTM, COX11, MSI2, CDH19, IL17RD, LSM12, HINT2, SH3PXD2A, SLC43A2, PPM1L, KCNG1, CYP20A1, GABRA2, C7orf25, VSTM4, RAP1GAP2, SLC26A8, RRP15, CDK6, BEGAIN, INO80E, RAB11FIP4, OPA3, ACACB, SLC4A5, SMG1, KIAA0408, FGF2, FBXO10, GLOD4, CBARP, RPS11, ILK, EPHA2, ACOT11, WIPF3, NES, ZNF664, JAKMIP1, LDLR, MAD1L1, PLEKHA8, ZC2HC1C, GRIA1, JAKMIP3, CHKB, SLC39A1, SRRM4, LHX1, CFAP92, CRAMP1, MACROD2, SHISAL1, NOD1, PSD3, TENT5A, KCNH7, RTN3, LSM11, IL1RAPL1, ZNF793, NMNAT2, GPR12, ARHGAP22, LSAMP, TAF6, CHST11, ENOX1, MCF2L, HS6ST3, SLC9B2, LRP11, IGDCC4, MAPK8, NME9, TMEM138, TXNDC16, ABLIM1, SYNC, HIF1AN, AMH, GEMIN8, NKD1, BSCL2, CRELD1, NR2C2, TTPAL, PAG1, CDS2, MAP3K2, ERI3, CMYA5, DGKI, HNRNPK, THUMPD2, RGS17, ZNF165, KLF12, ZBTB41, TNRC6A, SPNS1, HHIPL1, COL1A1, SERPING1, COBL, CATSPERG, TMEM18, KCNN3, OGFOD2, HIRA, NXN, OTUD7A, FRA10AC1, EHD1, TRMT9B, ZMAT3, CAPN2, KCNA1, ILDR2, CDK14, RAB9B, HDHD2, APBA2, CLYBL, SGCE, AGO2, EAF2, ROBO3, GRAMD1B, CBX5, EMC6, RALGAPA1, CADM2, PCDH9, CHDH, HEMK1, PCSK7, PPM1A, CCDC57, SPG7, ZBTB37, EYS, TMEM120B, ANXA11, FAXC, POU2F2, FSD1L, FOXP2, HSD3B7, TXNDC5, ACAD11, USP43, CCBE1, BCAS4, SLC48A1, USP8, PTP4A1, HCN2, STK17A, CD80, LRP2BP, NACC2, LRIG1, ACER3, DNAAF10, PTPN14, BPNT2, RNF150, POU2F1, ACTR1A, PRKCA, GLDC, CAMK1D, FBLIM1, KSR2, FOXK1, ZDHHC21, KREMEN1, APBA1, ZFPL1, MGAT4A, CCDC93, BLOC1S6, MRPS18A, ABR, MDM4, KCNA2, LRATD2, UTP4, CLN6, COL8A1, FAM3C, UVSSA, ATP11C, TJP3, FJX1, KCTD10, SLC5A5, SGSM3, NTRK3, PGGT1B, MAP2K6, CPT1B, CCDC73, HIPK2, DCLRE1C, CTBS, ITPR3, TOP3B, FBXL13, RDH5, THSD4, CTNND1, XAF1, ZNF365, THOC1, SYNPO2, SYTL1, FUNDC1, CASP6, PRC1, ANO7, ZNF410, RAD54B, MMP2, NECAB1, IGFBP4, DDR2, KCNJ6, PPP2R5C, PCSK6, MYBPC1, PDE1B, RBM38, LDLRAD4, HEMK2, CAMK4, FKBP2, FSD2, EFHC1, HSD17B11, TBC1D9B, ZNF124, CCHCR1, IRAG1, RRH, NOXA1, NUP160, PDK3, TRIM66, PAGR1, SCAI, RNF24, STUM, CHRM5, ZNF483, GREB1, GPR87, SLC7A6OS, NR6A1, SLC9A7, RAB24, C16orf46, GPC6, DUS1L, FMOD, NUDT16, BCAT1, LPCAT1, PPARA, HMBOX1, NTRK2, SREK1IP1, CCDC92, ITGA8, TMED8, NEBL, RENBP, SLC35B4, HERC6, SRXN1, NFIA, CDYL2, ACVR2B, RRP7A, ZBTB34, PDE10A, NDUFA10, ACAP3, WDR81, GLRX, FUT9

Column: media-10.xlsx-EdgeR_vs_EVEE-HvC_RLH_EdgeR
Genes (915): ITGA11, SLC43A2, DNAI4, PTPRJ, CCHCR1, LRP11, ITGB3BP, FRRS1L, VWC2, ARF1, PRKCA, RGP1, PAWR, IL1RAP, SLC16A10, GPRIN2, CLNS1A, SHROOM2, SLC26A11, PLK4, ZBTB41, CA2, LPCAT3, MRPS18A, SYNPO, ZNF365, DDR2, TEAD1, DCUN1D1, CNOT7, RANGRF, ATP6V1C2, KCNA2, RARRES1, GLRX, FBXO10, PCP2, TMED8, MMP16, TMEM74B, CTBS, MYO7A, ZNF541, FBXO25, KCNQ3, ARHGAP22, SNX15, CES2, IQGAP2, PTPMT1, KCNH7, PAG1, SYNE4, ADARB2, PTPN14, C1orf21, SSBP3, EYA1, SUSD1, DHDH, SLC22A3, OPA3, SLC9A7, SNRPD1, ZNF793, KCNJ10, NOS1AP, PCMTD2, ENO4, CDK14, PDE1B, UQCC2, MOB3B, TTC4, TFCP2L1, SYNPO2, MCF2L, CCDC39, MR1, SDK2, KCNG4, LOX, CRK, MTX3, ENOSF1, FAM3C, ZBTB37, ZMAT3, TMPRSS6, LRATD1, ZNF410, GLRA2, GNG4, KLHDC1, NXPH3, BECN1, SHC3, ACKR5, MAP3K20, CHRM5, RAB11FIP4, PTHLH, TAOK1, POU2F2, CHST8, FSCN2, CBX5, NTNG1, FMOD, HS6ST3, B3GNT5, CATSPERT, RTN3, SNW1, EAF2, MYG1, HERC6, PJVK, PIGL, KCTD5, RAB2B, FAM194C, ATP11C, SLC38A1, PTGS1, RUNX2, NES, MDM4, PSMB10, DSP, PLEKHG4B, DEGS2, CFAP119, MLC1, EFHC1, PCGF5, NRROS, CCDC125, SYNE3, CRIP2, ZFPL1, BICC1, PRPS2, ENOX1, FANCM, SLC2A13, CCDC159, GREB1, ZNF165, FMN1, PDXK, RNF144B, GJC1, FEN1, CMTM6, KCNJ14, ACOT11, ANKRD23, ZNF337, LYRM7, CCDC50, SETD7, FGF2, VSIG8, ZRANB1, SORCS1, HMBOX1, SCAMP1, TMEM138, BCAS4, SLC4A5, CCNJL, USP43, FKBP2, B2M, RRP7A, TRIM56, ADGRF4, C15orf62, SRXN1, GPR153, RND1, ATP2C2, PAGR1, DNAAF1, ZSCAN31, PROCR, SLC1A2, SGCZ, ERI3, PITPNA, CHST11, CAMK4, NACC2, FHIP1A, ATP8B1, KDR, RNF150, FUBP3, DNAH10, AP5M1, NUBPL, CCBE1, KCP, RBFOX2, THUMPD2, FITM2, EXOC3L1, LRP2BP, GEMIN8, CD38, BOK, KSR2, PTPN3, TNRC6A, FOXP2, KCNJ6, ACACB, NUDT16, KCTD10, PKD1L3, SEC22C, PARM1, ALPK3, RANBP1, SRP9, FAM184B, NIT2, RTKN, C16orf46, MTHFD2L, RNF24, HNRNPK, LIN52, DIRAS2, OTUD7A, MSANTD1, GPX3, CPT1B, C22orf23, MFAP3, SAYSD1, DDX47, B3GAT2, LRRC75A, GDPD5, RAD54B, DRP2, MCFD2, KHDRBS2, SAMHD1, ASCL1, PRDX6, ZFHX4, COL8A2, CCDC134, CAMK1, MAP3K2, NMT2, CHD1L, RRH, TRDMT1, NT5C1A, ACTR1A, MINDY2, NAA60, TFPI, FADD, PRDM1, ITGBL1, GFER, PHACTR2, EFHD1, SAP30L, NEBL, RALGAPA1, ADCY7, CPVL, JAKMIP3, CDH19, BCAR1, KANK4, ESR2, AUNIP, CBARP, SLCO4A1, SGSM3, FBXL13, TMEM200C, CALY, CFAP99, GCA, FXYD6, CD160, CYB5A, NTPCR, ZWINT, ABLIM1, THOC1, IFT27, PRKAR2B, SLC4A9, LRRC66, SLC26A3, TMEM44, PSMA2, AFAP1, CEBPG, ETNK1, JAKMIP1, SDHAF1, EPHA6, SLC7A6OS, SLC24A2, COBL, SMC1B, GUCY1A2, MYBPC1, SPNS1, ABCA1, SLC22A31, DCUN1D5, EGFR, EXD3, KLF13, SYTL1, ZNF483, EVPL, EFEMP1, TRIM66, SAMSN1, GAS2, TJP3, FAM167A, KCNE4, GRIN2B, GVQW3, COA1, PPM1A, PRX, CRAMP1, ALDOA, NUP160, RASSF8, PCSK6, ACSM5, C4orf50, SOWAHC, HS3ST4, CTNND1, TXNDC16, RAB3C, GPR85, NEURL1, QTMAN, TBC1D9B, PLS1, CLSTN2, CCDC93, RIMKLA, ABCB6, UHMK1, CACNG8, VSTM4, NECAB1, PIEZO1, HIPK2, NUDT5, SERTAD2, CLN3, DUS1L, GDNF, CHST6, CCR10, PDK3, ANKRD54, CDKL5, ANO7, RDH12, ZNF846, SLC8A1, BCAT1, PLXDC2, CMYA5, CHL1, SPRY1, CDK6, RAB3IP, PAIP2B, KLF12, FRZB, STS, EYS, CYP20A1, SGCD, EMC6, ANO5, TM6SF1, IMPG2, DGKI, MGAT4A, CA12, C11orf71, EHHADH, KDM4A, ARMC10, ZFP1, MMP2, DENND10, SYN3, COLEC12, LATS2, ECHDC2, CDS2, MAZ, ADI1, APOBR, SGCE, OXSM, RPL35A, SLC24A5, AZI2, MRPL9, CTDNEP1, PDE1C, UBXN7, ABCC2, PPM1L, FAM89B, ATXN7L3B, SNN, ACAD8, GPC6, ACAD10, RBMS3, SLC26A8, BTD, EPHA3, CARS1, RIMS3, NFIA, CHDH, HIRA, FRA10AC1, TAX1BP3, EPHA2, TSPAN11, TRIM17, RNF182, KCNA1, PTAR1, ACAP3, SLC35F5, ACSS3, IL17RA, TSPAN1, DNAAF10, FCF1, GARRE1, SPON2, IGFBP4, NTRK3, LMAN1L, MFSD2B, LRIG1, HDHD2, SENP8, VTI1A, C7orf25, RNF115, ZC3H3, RAP1GAP2, FGF12, PRC1, RAB30, GRAMD1B, ABCG5, INO80E, TMEM106B, YIPF4, PCBP4, RAB24, VPS26B, CRIPT, CLN6, ZNF124, ZBTB34, CHRNA2, PTPN5, ADAMTSL3, CTSB, GPR107, SAMD12, MTMR3, FAM219B, CEP20, SHISA6, FBLN2, USP8, ZNF664, NOD1, ZFAND3, HS2ST1, PGPEP1, TMEM18, ITGA8, HIF1AN, BLCAP, ATG12, OPN3, C1QTNF12, ACVR2B, NTRK2, DUSP28, TNFRSF19, TGFBI, COL8A1, ZNF385D, NOXA1, CA9, FSD1L, DPP3, SNTB2, PTBP3, CLEC3B, TTPAL, WDR81, FGF14, AK1, TRNAU1AP, IL1RAPL1, ATP8B4, CHRNG, SLC6A7, SCRT2, CCDC110, MISO1, SPTLC2, ATRNL1, MYADML2, ILK, BCL7A, KCNN3, SERPING1, PTER, PPP2R5C, CIMAP1B, MAPK13, ARL3, SRD5A3, CENPP, MTMR10, CASP6, WHRN, HAUS7, CCDC86, SLC5A5, CD163, FAM53A, SLIT1, GRIA1, CAMK1D, HEMK2, PCSK7, XKR4, IRGQ, PPARA, NKD1, POLR3G, QKI, LRRC26, RGS17, HEYL, RPS11, F3, ACER3, TCEA1, TMEM185B, C7, OGN, IMPA2, SAR1B, TAF6, F13A1, ALS2CL, HSD3B7, CDH4, STPG4, IRAG1, SLC7A11, FBLIM1, C1QTNF2, KCNG1, PLEKHF2, TCEANC, PRMT2IP, GK5, PHYHD1, VRK2, RAB40C, TXNDC12, PLEKHA8, NR2C2, SLC35F1, HCN2, MCUB, NDST4, HSPA14, MCTS1, BPNT2, FADS1, SLC35B4, MARCHF8, TBC1D13, SLC48A1, MYO5B, DOK5, FAXC, PTP4A1, PHF5A, BSCL2, MRRF, MTRF1L, GLS2, FAH, GARIN5A, CYP2J2, CCDC154, ITIH4, KCNK2, CZIB, LSAMP, WDR49, RDH5, TEK, PTRH1, ST3GAL1, REEP6, ROBO3, RBM15B, AAK1, NR6A1, COL1A1, DLC1, SMG1, NMNAT2, CPXM2, POMC, OGFOD2, FUT1, CD80, GLDC, SH3PXD2A, RNF130, NTN1, TMEM229B, IGDCC4, CCDC57, C1orf159, FSD2, P2RY1, DRC1, SPG7, SAMD10, STK17A, MRFAP1L2, THSD4, NETO1, CFAP92, PSTPIP1, CTDP1, FJX1, SLC9B2, LDLR, RCAN3, RYR3, F2, CATSPERG, CCDC152, GAS7, GLOD4, RASGRP2, NUTM1, MBOAT2, OPCML, PHLDB2, METTL8, SNAI2, KRABD2, TMEM120B, DOK6, PCYT1A, THTPA, LAMB3, SLC25A44, MX2, OPRL1, HEMK1, FGD1, SYNC, MAMDC2, PHC1, STAT5B, KREMEN1, SDSL, KLC3, DACT3, EPHA4, XAF1, BACE2, CASC3, AGO2, LSM11, HSF5, CAPN2, POFUT1, DUSP4, IQCK, ZDHHC21, MNMIP1, ATL3, NKAIN2, CHKB, R3HDM4, LRRC8B, COL1A2, NELL1, LSM12, HELB, ITGAX, STX1B, KIAA0408, FOXK1, PDE10A, ITGB7, CEP57L1, NWD2, ADAMTS7, APBA1, NDST3, LHX1, COL6A2, NT5DC2, HINT2, ZNF81, SLC36A1, RRP15, PARVA, CXCL17, ZNF23, GPR87, SGSH, RPAIN, CENPT, TXNDC5, ASPSCR1, STK24, FYB2, EHD1, CDYL2, ANKH, CLYBL, DCLK1, MOK, APBA2, TVP23A, KLHL41, SLC39A1, GAPDHS, PPP2R5E, ABCA7, SLFN5, RBM38, ST8SIA3, NME9, COX11, GABRA2, LRATD2, ARL5B, PDE6C, ABR, PSD3, ZNF892, STXBP6, DKK3, SPDEF, UTP4, NSL1, VANGL1, SIX5, TOGARAM2, RASSF7, PLPP4, PNLDC1, PCDH9, STUM, DRC9, COL28A1, CMTM1, NDUFA10, RAB3B, MACROD2, CREB5, GFRA1, AKAP19, NFIB, MSI2, TMEFF2, KCNQ1, ATP1A1, ELP4, SHISA5, CCDC92, NTM, DOK1, CADM2, NDRG4, SREK1IP1, AMH, BLOC1S6, UVSSA, GPRIN3, RHOBTB1, C11orf96, TRAPPC6B, FABP7, SYTL3, ALDH1A2, ILDR2, CREB3L2, ADAM33, TTC39C, BCL2, NXN, ADORA2B, CCDC73, RORA, PLCD4, SLC39A11, ZDHHC23, PGGT1B, HYDIN, WIPF3, KIAA0513, SCAI, EMID1, SLC23A3, MYCBPAP, CACNB4, FGD2, ANXA11, ASB1, FUNDC1, HSD17B11, TENT5A, FANCC, HS3ST1, LDLRAD4, TPMT, MAPK8, EXTL1, SNCA, UBASH3B, ADGRL2, FUT9, TAGAP, SOX4, CFAP418, CD4, LPCAT1, RAB9B, BNC2, TSNAXIP1, C16orf89, NAALADL1, ANKRD34C, MYC, AGPAT4, STON2, MRPL38, PKDCC, ABHD13, GPR12, HTR2B, LIN7A, PRSS48, PYCR1, TRMT9B, IL17RD, FKTN, PSMD11, CRELD1, POU2F1, RTN4RL1, MICALL2, ITPR3, ACAD11, TEKT2, MINDY4, TOP3B, RBBP8, SHISAL1, HHIPL1, DNAL1, CEP78, ZNF704, RENBP, CARD14, SRRM4, ELL3, MAP2K6, BEGAIN, DCLRE1C, VWA2, ZC2HC1C

Column: media-10.xlsx-EdgeR_vs_EVEE-HvC_Flocculus_EVEE
Genes (314): CBX5, EXOSC10, BLOC1S6, PRC1, MNMIP1, TMED8, TTPAL, RRH, ZNF23, CLVS2, ZNF71, VWA2, DGKI, LSAMP, FBXO25, NES, NDUFA10, CCHCR1, AGO2, TMEM196, NTRK3, ACTR1A, SH3PXD2A, SLC2A13, RFX3, NINJ2, SLC39A1, DNAAF8, KCNK2, CCDC110, ARL15, ZBTB41, RRP15, ZNF382, CDYL2, SLC24A5, PTAR1, HIF1AN, GPR180, KCNE4, CDK14, SLC9B2, DUS1L, CYP20A1, MACROD2, TUBE1, LRRC8B, ZNF793, MINDY2, ZNF385D, TMEM120B, ZBTB20, FAXC, FUNDC1, GPRIN3, CDS2, CCDC57, SGCD, RNF24, KREMEN1, ABCC3, ADSS1, CFAP92, ZNF483, FGD1, PPM1A, FBN1, ILDR2, BCO2, LSM12, NSL1, TOP3B, ZNF165, EMC6, LPCAT1, RAB3B, YIPF4, KLHL5, NUP160, CLK3, CAMK4, SCFD1, FAM3C, KPNA4, CEP78, RNF115, PDE1C, MAP3K9, PITPNA, FCF1, SIRAL2, EAF2, CASC3, ATP11C, ECHDC2, KCNQ1, USP8, PAG1, KLF12, PELI2, ELP4, HDHD2, ACAP3, SLC30A4, OPCML, SRRM4, CTNND1, SMC1B, PPM1L, HIRA, NME9, BCAS4, MAP2K6, RAB3C, PRKAA2, MSI2, FKBP5, PTPN4, SYN3, ESR2, MDM4, SRXN1, THSD4, FUBP3, ACOT11, CEP20, IL1RAPL1, BSCL2, FRA10AC1, SLC24A2, ARHGEF19, GABRA2, CENPP, TXNDC16, MAPK8, ACVR2B, GRAMD1B, CABLES2, SLC43A2, SHISAL1, APBA2, PLPP4, KCNA2, MYG1, GK5, SLC35F5, EFHC1, SHOC1, OTUD3, ZBTB34, KLHDC1, ZNF664, GEMIN8, C16orf46, KCNH7, SMG1, NTM, KCTD10, DCP2, RGS17, NIT2, C1QB, CENPT, FKBP2, ABLIM1, FADD, ADI1, TRNAU1AP, NFIA, OXSM, CLEC3B, CADM2, UBXN7, VPS26B, GRIA1, SEMA3C, CACNB4, RGP1, ST8SIA1, RIT2, NOXA1, CHD1L, OTUD7A, SHISA5, NEBL, STUM, AAK1, B2M, PPP2R5C, PRKCA, ABR, C11orf96, ATP1A1, FOXK1, PPM1H, OPALIN, GJC1, FUT9, MOK, RAB30, CDKL5, TNRC6A, SLC4A5, ITGB7, RBM38, SYTL3, PPP1R11, GLS2, THOC1, JAKMIP3, DLG2, RDH5, MCF2L, PSD3, INO80E, ANO5, MAOA, MAP3K2, GLRX, SYTL1, HEMK2, CAMK1D, DNAAF10, MTMR10, FBLN2, MGP, FSD1L, DCUN1D5, LRIG1, MGAT4A, RTN3, NHLRC2, LRP11, ZNF337, CPT1B, KIAA0408, SCAI, ZNF704, HSD17B11, VWC2, BDNF, ME2, NFIB, VXN, ITM2C, ACAD11, MTX3, ZNF124, GLDN, TXNDC5, LDLRAD4, SEMA3A, KCNA1, SPNS1, RAD54B, RAB24, TBC1D9B, SREK1IP1, FAM167A, CREB5, RAB9B, RNF150, HEMK1, PLEKHA8, ACER3, MRPS18A, SLC9A7, ZNF410, UNC5C, MTRF1L, KCNJ6, CLN6, FHIP1A, ZFPL1, PDK3, ARL3, NR2C2, RRP7A, POU2F1, SORT1, TPMT, PPARA, KRABD2, RORA, LHX1, ZBTB37, CNOT7, GPR12, ZMAT3, PGPEP1, KSR2, EHHADH, SPG7, SLC35B4, PHF20, SLC48A1, GLOD4, UTP4, DSP, PDE10A, ST8SIA3, HINT2, LSM11, SYNC, MRO, TM6SF1, ATG12, ZDHHC21, COL6A2, DENND10, OGFOD2, PGGT1B, METTL8, XKR4

Column: media-10.xlsx-EdgeR_vs_EVEE-HvC_Flocculus_EdgeR
Genes (926): TMEM106B, ZBTB34, MBOAT2, OGFOD2, CACNB4, LRRK1, ACTR1A, ANKRD33B, BCL7A, THOC1, ZDHHC21, STK24, EYS, CEP78, CTDP1, SPG7, SHOC1, FRRS1L, ATG12, TEAD1, POFUT1, ALK, IMPA2, STUM, DCUN1D5, GABRA2, GRIA1, CLK3, TPMT, HEY2, TF, TMEM138, ZDHHC23, FITM2, CCDC152, PLK4, NEGR1, ZNF704, TXNDC12, FBN1, PDE10A, CDK6, PSMB10, CFAP99, KCTD5, ADSS1, CRK, KLC3, CAPN2, TRADD, CAMK1, MAP3K9, SYNPO, TMEM185B, FSD1L, PCBP4, TEKT2, CBARP, HIF1AN, THSD4, DGKI, CENPT, AGBL3, GPR85, MRPS18A, TUBE1, DNAAF10, MYCN, TMEM18, RRH, DHDH, SNTB2, HIRA, GJB2, PRKAA2, PSMA2, ZNF793, HS3ST1, MRPL9, DLG2, ZNF516, SLC25A44, SEMA3A, SLC35B4, HEMK1, SETD7, UBXN7, DLC1, CCDC86, DPP3, ARHGEF19, CCDC93, CTBS, PYCR1, ZMAT3, RTN3, ACKR5, GLS2, ZWINT, BDH2, MINDY2, SIRAL2, SENP8, ZNF81, SYNC, GARIN5A, LIN7A, RGS17, KDM4A, PRKAR2B, WFIKKN2, ZNF337, NUTM1, PCDH19, GALNT6, NKD1, NDRG4, NTN1, PPP2R5E, SLC9A7, SRP9, FILIP1, NTPCR, DENND2C, SLC26A3, FANCM, GCA, POU2F1, SPATA21, CFAP119, ANLN, GLDC, CHRNG, PAIP2B, DCLK1, RASAL1, MTRF1L, CRIPT, CLN3, CENPP, SERTAD2, CES2, C20orf202, SALL1, NME9, LAMA3, PCSK7, TSPAN11, AGPAT4, TMED8, MAL, ITGA11, ERBB3, MMP2, LAPTM5, FKBP5, MOB3B, NETO1, ENO4, SLC43A2, MAGI2, PLEKHF2, FHIP1A, HMBOX1, WHRN, LSAMP, TOGARAM2, KSR2, NIT2, AGO2, PPP2R5C, EMID1, ARRB1, RRP15, SIX5, TAF6, FKBP2, HAUS7, PRKCA, SLC4A5, MDM4, CRIP2, APBA1, CHD1L, VPS26B, STX1B, RIT2, FSD2, SPP1, PLEKHA8, CXCL17, CFAP418, PTPN4, TTC36, AMPH, SORT1, CCDC9B, CDYL2, MRO, PCDH8, PTER, PKD1L3, TCEANC, TMEM74B, PRDX6, P3H2, DNAH7, OGFRL1, NDRG1, PDXK, SUN2, KRABD2, GEMIN8, HEYL, ZNF214, TMED1, MCF2L, CCDC73, TTYH2, C1orf21, GPRIN3, SLC25A48, MYCBPAP, MARCHF8, PRNP, KCNC2, MSANTD1, ZNF846, SHISA5, ADAMTSL3, CLDN11, UTP4, DNAL1, SLCO4A1, C16orf46, CMTM6, ZNF385D, KLF12, KATNAL2, BTD, CRIM1, DNAH9, SLC24A5, BCAS4, HIPK4, AKAP3, ATXN7L3B, CHST6, PCP2, NMT2, MRRF, PHACTR1, PROCR, FADD, KAT5, DYSF, TMEM196, RAB2B, KLF13, SPNS1, MICALL2, DSP, HSD17B11, DGAT2, SCFD1, ITIH4, B3GAT2, METTL8, ETFB, AAK1, SRPK3, GPRIN2, CATSPERG, HEPACAM, NTM, SREK1IP1, SCAI, C1orf198, UQCC2, GJA1, FUT9, EHHADH, NTRK3, ESR2, TAX1BP3, SRRM4, KCNH7, PTPMT1, PELI2, PSD3, RNF144B, BCAR1, NFIB, FAM53A, BLOC1S6, USP8, SLC16A10, GPR180, GARRE1, GFOD1, YIPF4, LRP2BP, PTAR1, ANGPTL4, PDE6C, SHISA6, S100A13, TRIM17, ABR, SNCA, DCLRE1C, MPLKIP, FBLN2, JPH3, ZNF71, CRELD1, FOXK1, ARHGAP24, PARM1, TSPAN1, NINJ2, PRKCB, FBXO25, NAA60, PLAG1, CEP20, GPR37, ENPP2, EMC6, TMIGD3, CBX5, C11orf96, MACROD2, SLC26A8, LYRM7, MAP2K6, SERPINB1, SLC26A11, ACAD8, GVQW3, EGLN1, MTMR10, FA2H, PCMTD2, SLC23A3, FGF14, TAOK1, CCHCR1, GUCY1A2, FAM89B, ZFAND3, NES, RIMKLA, SLC36A1, ABCB6, EFEMP1, ART3, ADAMTS7, OPCML, VWC2, AP4S1, GRIN3A, NMNAT2, LHFPL4, CYB5A, CEBPG, CLEC3B, CRAMP1, MSI2, FAM3C, PDK3, ABCC3, MAZ, ATP2C2, CLNS1A, ADORA2B, NR2C2, ZFHX4, TCF7L2, TICRR, SLC48A1, NSUN7, ZNF483, TRDMT1, AP5M1, FUBP3, RNF150, PGPEP1, SNW1, RNF125, RFFL, NTNG1, FGGY, NOS1AP, ZNF395, DRP2, PPP1R11, GAS7, HEMK2, KCNK2, GNPNAT1, AZI2, LHX1, C11orf71, RNF182, ADCY7, SLC35F5, CCBE1, ILDR2, GDPD5, PHACTR2, R3HDM4, SNX15, IMPG2, PRKCQ, GRAMD1B, PLPP4, KREMEN1, SLC6A20, CTDNEP1, SAMD10, GLRX, TTPAL, KIAA0513, TOP3B, DIRAS2, ARL3, C7orf25, LIN52, SLC39A12, REEP6, SYTL1, STAT5B, SDC4, MRPL38, ZSCAN1, ANKH, PNLDC1, UBASH3B, JAKMIP1, GAPDHS, PTBP3, XKR4, ACVR2B, FGD1, NOD1, UNC5C, MLC1, ADAMTS18, SLC4A9, SYTL3, TRAPPC6B, TRABD2B, EPHA3, SPAG5, ABHD13, FAM167A, FAM184B, KIAA0408, NHLRC2, ATP6V1C2, SLC24A2, HINT2, CARD14, SLC39A1, SORCS1, CCNJL, TMEM229B, NFIA, PRC1, ORC1, TCN2, PPM1L, CSF2RB, TM6SF1, LSM11, NUDT5, CAMK4, CCDC187, ADGRL2, SPRY1, ALDOA, SLC6A11, C10orf90, MTSS2, CZIB, TVP23A, ANKRD23, XAF1, RFX3, EPHA8, PARVA, VSTM4, CPM, MBP, BCAT1, ZNF664, DCP2, DCC, SNN, ZFPL1, MTMR6, LRRC66, GJC1, TBC1D9B, LAMB3, CCDC39, BDNF, ZNF23, ITGB7, PTRH1, MMP16, RGP1, OPA3, POU2F2, PAG1, GREB1L, KLHL41, TNRC6A, FJX1, IL1RAPL1, C1orf159, TBC1D14, ECHDC2, CCDC125, ZNF541, KLHL5, ACER3, SGCZ, GPR107, SRD5A3, PPM1A, CHST11, USP43, MYG1, MGAT4A, FCF1, SAMD12, THUMPD2, FXYD6, RIMBP2, ETNPPL, SLC38A1, GLOD4, SLC35G1, FNDC1, PI16, RUNX2, ILK, DNAAF8, FAH, PITPNA, TMEM116, EVPL, NEURL1, CASC3, C11orf87, CHKB, SCAMP1, PLXDC2, FSCN2, ADI1, PLEKHG4B, PLCD4, WIPF3, STK17A, MCTS1, ANO5, CLVS2, CYP20A1, FANCC, AFAP1, PLPPR5, FAM13C, DAAM2, ACAP3, CCDC110, RAB3IP, PHC1, FAM219B, SMC1B, FGF12, SLC45A3, CHI3L1, ZNF382, GNG4, CD4, LRP11, AKAP19, MTMR3, RANGRF, LRRC8B, CDK14, UVSSA, ABLIM1, PCDH12, PAIP1, ACAD11, ZNF165, HDHD2, IFT27, ASB1, RNF115, QTMAN, CD38, HNRNPK, TRAM2, NUP160, GPR12, RND2, WNT5B, GAS2, PDE7B, STPG4, BCO2, SLC9B2, RAP1GAP2, PGGT1B, PDE3A, RBM38, CFAP92, P2RX4, CDS2, NRK, SYDE2, ATP6V1B1, IGSF1, ETNK1, FBXO10, PADI2, SLC2A13, APOBR, C1QTNF12, FRA10AC1, SLC22A31, ANXA11, OTUD3, SH3PXD2A, FUNDC1, CCDC171, ARHGEF18, ARL15, TRNAU1AP, ABCG5, PTPN5, MAOA, KY, ZNF703, VWA5A, HS2ST1, RGS22, GLDN, NTSR2, ELL3, BMPER, TAGAP, CCDC89, COA1, CD80, EXD3, CCDC134, ASCL1, KCNJ10, RAD54B, SRXN1, DEGS2, RAB3B, TRIM66, B3GNT5, ZBTB41, TMEM132C, ATP1A1, RAB24, SHISAL1, DOK3, FABP7, CARS1, PROB1, CDH13, MCUB, FAM194C, ALPK3, AMH, KCNA1, CDCA7L, VSIG8, ZBTB20, PRDX3, MCFD2, MAP3K2, TRMT9B, ZNF892, OPN3, HYDIN, THTPA, CPLANE2, VXN, APBA2, RANBP1, ST8SIA1, IQGAP2, TXNDC5, SCRT2, AK1, HHIPL1, RBBP8, NOXA1, KCNJ14, PAQR3, C22orf23, MINDY4, SAMSN1, SMG1, ATP8B4, GFER, ZNF124, BEGAIN, RASSF7, JAKMIP3, ABCA1, SGSM3, PPM1H, PDE1C, CTSB, KPNA4, FUT1, SYN3, DNAH10, B2M, EXOSC10, SYTL4, VWA2, PPARA, C21orf91, LRRC26, IGFBPL1, CCDC92, CEP57L1, DCUN1D1, SCN9A, NXPH3, LOX, C1QB, DRC1, NRP2, TMEM120B, PSD4, RTKN, KCNQ1, PHF20, ITGBL1, EVC2, PLP1, RAMP2, RCAN3, COL6A2, PHF5A, PIGL, CTNND1, GLRA2, TRIM22, PCDH7, ARID5B, ABCA7, MAD1L1, SHH, TMPRSS6, KCNJ6, BACE1, RNF24, FAXC, ATP11C, ARMC10, DUSP28, EFHC1, DENND10, CADM2, MYADML2, ZBTB37, EYA2, MISO1, RAB40C, CABLES1, SEMA3C, DIPK1C, TCEA1, UHMK1, DDX47, TRAF1, CD160, CAMK1D, SFRP5, ARHGEF15, NGEF, SHROOM2, CASP6, NEBL, ZNF365, CCDC57, OPRL1, HELB, MTX3, MX2, LACC1, NPL, RPAIN, TTC4, CCPG1, NDUFA10, INTS6L, MYO7A, CARD10, PLCB2, ST8SIA3, RDH5, DAB1, OXSM, CLN6, SSBP3, C15orf62, DOK1, RPL35A, PSMG4, BLCAP, KCP, NRROS, ITPR3, IL1RAP, PCYT1A, LTBP1, IGDCC4, LDLRAD4, TSHZ2, CCR10, DRC9, CPT1B, KANK4, VTI1A, POMC, COL28A1, GPR87, ACSS3, LRIG1, HCN2, ZNF410, KCNE4, DOK6, TXNDC16, DUS1L, MAPK8, RNASEH2A, GK5, SLC30A4, SLC6A9, PRMT2IP, NUDT16, IQSEC3, GPC6, LSM12, TLX3, OPALIN, CDH4, CNOT7, SDHAF1, PHYHD1, ELP4, ACOT11, PRDM1, BSCL2, FKTN, CABLES2, RORA, LDB3, SLIT1, GPATCH2L, SDSL, NAALADL1, RAB3C, MFAP3, SLC6A7, NSL1, PCDH9, EAF2, INO80E, PTPN3, THSD7B, BPNT2, OTUD7A, SGCD, RBFOX2, FMN1, SAYSD1, GDNF, ARL5B, CD109, ME2, NDST4, FBLIM1, LPCAT1, KCTD10, MAOB, CDKL5, VRK2, MOK, PAGR1, HSD3B7, MNMIP1, RRP7A, RIMS3, CREB5, CREB1, CDH19, KCNA2, PCGF5, ZC3H3, FEN1, ITGAX, KLHDC1, RAB9B, RPS11, TENM2, IQCK, PLIN3, FLNC, ACTA1, RAB30
